Paper: PMC9962459
Gene lists read by software from the paper's tables and supplementary files (Rummagene). Names were converted to human gene symbols, whatever the organism studied; row order is not kept.

Column: pathogens-12-00166.nxml--Cytokines
Caption: cytokines and chemokines in the development of anemia during canine babesiosis are presented in **Table 1**  Possible roles of pro-inflammatory cytokines in the development of anemia in canine babesiosisTNF-αIFN-γIL-6IL-12IL-18GM-CSF (CSF-2)HMGB-1IL-4IL-15IL-2IL-1
Genes (6): IL4, IL2, IL18, IL1B, IL6, IL15
